Paper: PMC7265432
Source: Rummagene, which extracts columns of genes from supplementary tables. Genes are given as human symbols even where the study used another organism, and not in the table's order.

Column: 41419_2020_2617_MOESM5_ESM.xlsx-Sheet3-P_0_05_top2000
Caption: centers were analyzed (GSE16515 and GSE15471, Fig. 1a and Additional file 4: Supplementary Table **S3**)  Additional file 4. Table S3
Genes (1746): REEP4, CDC42EP5, ULBP2, BEGAIN, PNLIPRP2, REEP1, MYOF, CORIN, MLLT3, ABCA5, SCG3, PMEPA1, TCEA3, PRRX1, FOXM1, ARRDC2, DHCR24, SLC26A9, EPB41L1, FGF11, FHOD3, GJB3, KNTC1, CHRNB3, CHRNA5, NUAK1, VSIG1, B3GNT5, MUC1, GPRC5A, TNNI2, GABRE, PCSK1, MREG, TREM1, SYT6, SMYD3, GREM1, MT1F, CIT, MYL12A, NUP62CL, CHST11, BID, C5, AMHR2, REG4, OASL, DLGAP5, CABLES1, FREM1, TYMP, ATP7B, ANKLE2, FOXD1, AQP9, EFNA1, BRCA2, EXPH5, TDO2, PNLIPRP1, NREP, SERPINA6, CHEK1, HOXC6, EPS8L3, DNM2, PCSK2, NDC1, GPX2, CBLC, NDP, CST4, OSCAR, FEN1, CENPK, ADGRF4, SLC25A27, IP6K3, PLA2G1B, LGALS2, OIP5, ACSL5, MFGE8, PKM, F12, S100G, MUSTN1, PDZK1IP1, HBEGF, BNIP3, GNA15, TNFSF15, ISG15, COL8A1, ECE2, PARP14, PDIA2, VAV1, VILL, SRD5A1, TMEM170B, RGN, CEACAM5, MX2, GDF10, GBP2, BIK, KLK5, PDE3B, STX1A, UPP1, TRHDE, LRTM2, DUSP10, PRC1, TRIM11, ALOX5AP, CPB1, LOC100652777, DDA1, VAV3, C16orf89, SYT4, MFAP5, BPIFA1, DUOX2, PCDHB5, NMI, SACK1E, HCAR3, PPP1R13L, SLC38A3, USH1C, BACE2, TMT1B, TFAP2A, CAMK2N1, FILIP1, MYO15A, CST2, ESYT2, F11, KLK1, NTM, EMB, APLP1, SLC7A11, S100A11, CHRM3, TMPRSS4, GCG, ASPHD2, CCNB2, KLK11, PLEKHA6, SLC2A14, UNC79, SMPD3, RAPGEFL1, CA4, MST1R, EFNB2, WFDC1, RUVBL1, SULF1, MCM10, KIF18B, SMURF1, TTYH1, ETV4, TNIP2, ALB, GAD1, L3MBTL3, DIO2, KIF14, PRSS2, PRSS8, CLDND2, NUSAP1, COL17A1, COX6A2, INSR, LRRC31, CDH1, GBP1, AKR1B10, FERMT1, CLDN1, ABHD11, SPOCK1, AOX1, TMEM220, MCU, PFKP, EREG, PTPN22, STYK1, TMEM38A, KLK7, GRHL1, TRIM59, CTSK, ITGA2, MX1, TNFRSF11B, PYGB, MSI2, TUBA4A, TMOD3, SGIP1, MR1, DHRS2, SLC4A4, AQP8, RAD51AP1, SLC23A1, GCNT1, NID1, GP2, SLC39A5, NKX2-2, CEACAM6, MAN1A2, SAPCD2, ATP10B, PLIN4, BCAT1, REG3A, PPEF1, EML6, ANLN, MICU1, CXCL13, PDE6G, CA13, GALNT6, CFAP91, PIK3C2G, INSC, PSMD6, USP18, B3GNT3, PPP1R1A, HEPACAM2, FITM1, VCAN, USP21, CYS1, SLC35F1, TRANK1, AKNAD1, PROM2, RAD54B, AOC1, TFF2, MKNK1, FGD6, BEX5, TRIM47, KLKB1, HSD17B2, NAA16, SUCNR1, IMPG1, RERGL, PPBP, PHYHIPL, PSAT1, BCL10, SLC2A2, PRR5L, OGN, F2, NECTIN4, GJB6, SLC37A1, KRT20, MMP7, IFI6, RNF186, BLACAT1, CDH3, ELOVL6, VEPH1, MALRD1, HYAL1, CGAS, OTC, PPP1R15A, PPL, BCL2A1, CCL25, GPR87, KCNN4, PPP1R14D, ATAD2, PLAAT5, PIK3C2B, TGIF1, PROX1, TNFAIP6, CRAT, TEX11, SLC24A3, CCL20, ECHDC3, CSTA, SHROOM3, DNAJC6, SPRR1A, SCNN1A, MAP4K4, NRTN, KIF23, LPCAT4, SH3KBP1, DCBLD2, FHL2, NETO2, PDCD4, PHACTR2, HTR2B, CDCA4, SDR16C5, CST6, AMN, PIAS3, UGT1A6, KIF15, TLCD1, PBLD, TFPI2, TRIM63, H2AC6, CD300LF, GABRP, MKI67, GUCA1C, PAK5, S100A6, SLCO4A1, CKLF, MYOT, ARHGEF26, PAQR8, SLC16A10, KLB, TYMS, TBC1D2, SUSD1, PBK, AGPAT4, IER5L, CDCA5, ACAP2, ZNF117, ZBED2, PCDHB10, SULT2A1, ZNF510, ANO5, FN1, TSPAN1, PLAAT4, TRIP13, SLC25A45, SLC51B, FSCN1, RASSF7, AMBP, CYP26A1, DIRAS2, KCNB1, IL22RA1, BTBD19, CAPN5, COL11A1, CTRB1, BCL3, RMI2, ITGA3, MUC17, IFIT3, PSCA, SMIM5, TACC3, SPHK1, RTN2, SERTAD3, SLC12A2, APOL1, BEX1, PLEKHA7, SFN, CA9, IGSF6, HSD17B6, AGR3, EPHA8, LRRC66, WDFY2, CTSE, ARHGAP42, AQP5, MT1M, ABHD17C, SLC17A4, ALDOC, RAB26, INTU, NDNF, ADM, PLPP4, LCN2, GJB2, BASP1, SHISA2, SYTL2, COLEC11, IGFL2, APOH, STK31, TTN, CDC20, SLC38A5, CRYBA2, TRAK1, G6PC2, KRT13, ABCG1, TACR2, SERPINB2, MCOLN3, CENPA, MAL2, RASIP1, TSPAN7, MPPED2, PTGS2, MACC1, HMMR, ACADL, NOD2, AQP1, IFIT2, MMP10, KCNA5, PYCARD, NR1I2, P3H2, SPACA3, XRCC4, NFASC, SOAT2, KCNN2, SLC6A6, CDC6, C19orf33, SLC39A11, DOP1B, GYS1, LRRC43, FGL1, HGFAC, TWIST1, CLCA1, ECI2, IFT172, APOBEC1, CEL, GCNT3, SEMA6D, MMP13, TF, C1orf116, TFF1, FANCI, BAIAP2L2, ZWINT, MBOAT2, SLC16A5, SIRAL1, ADAM28, PKIA, RNF39, EDAR, STIL, SRPX2, SMIM31, ZG16, C1GALT1, CTRB2, RBP1, SYT17, SULF2, IL18, NBL1, AUNIP, CRP, FKBP5, ANKFN1, MYL9, CAPG, KRT8, H2BC21, TMEM132C, CD109, PLXNA3, DNTTIP1, TEKTL1, NR5A2, FAP, PCNX3, OLR1, GPM6B, SLC35C1, ST8SIA3, NCAPH, ZMYND8, ASPM, REG1B, GSDMB, COL22A1, MSH5, GPR143, IMPA2, TMEM8B, SLC68A1, CHIT1, SEMA4G, BUB1B, SLC30A2, SYBU, FZD2, CKMT1A, VEGFD, COL12A1, TFEC, TCF7L2, MELK, CPA6, FKBP10, CXCL14, STK38, CA7, DTX3, SULT1E1, WDR62, OTULINL, SERPINA5, USP44, ANOS1, AS3MT, CRABP2, SEMA3G, MUC5AC, JPT1, KLK10, SCO2, RAB27B, ALKAL2, VSIG10L, SCAND3, PDE8B, RPH3AL, NOX4, FXYD2, LEP, SPATA31C2, MUC20, TMEM154, SERPINB3, RAB42, CHI3L1, CPXM2, CDA, FAM107A, ARSL, HPGD, CDCP1, ICAM1, CELA2A, TIGAR, GTSE1, RAC2, DEPDC1, CYP7B1, SPOCD1, IGSF9, PARP9, NALF1, SLC45A4, AXDND1, CDCA3, KCTD11, UGT2A3, GAS2, TGFBI, IRAG1, SRGAP2, SETD4, SLC25A18, EPYC, CMA1, FBXO22, EGFL6, ANTXR1, SLC13A5, UBE2T, ZIC2, GALNT5, MT1H, MYEOV, SPTBN1, ZBTB16, EHF, DNAJA4, LOX, EZH2, PLAC8, FERMT3, PGK1, DEPDC1B, INTS6, MYRF, CRIP1, CIDEA, LY6E, OLFM1, ENDOD1, HOXC10, KYNU, ZNF165, MLPH, STING1, DTL, NPC1, FLRT2, TOP6BL, CDH17, FAM81B, ANKRD60, ACOT7, TTR, ABR, WNT2, CTRL, ECT2, SLC60A1, ADHFE1, GC, MYO1A, SULT1B1, RBM20, EGF, EZR, PTBP3, MGLL, EGFR, FA2H, GSTA4, SLC41A1, IGFBP5, ACVR1C, SEMA4B, GPR146, RACGAP1, CELA3B, RFX6, GPC3, PHLDA1, CAPN8, FLT3, RAI1, LRRC8E, TNFRSF10A, S100A16, FAM90A1, NRG3, PHLDA3, TM4SF5, BACE1, DPY19L2, DUOXA2, RASL10B, MCM2, MUC13, CHRDL1, HK2, SLC16A1, XAF1, NEK6, INA, IRF1, KIF20A, ACOT4, SLC17A6, CDCA2, CAVIN2, RHBDF1, PSRC1, ACSM3, CENPE, SLC16A4, SMC2, TSPAN8, CPNE8, RIMBP2, CPA1, ATP4A, KIF1A, PNPLA3, VSNL1, KIF4A, KL, CBARP, RMND5B, BPIFB1, TFCP2L1, SEMA3C, DPEP1, BTG2, IFIT1, DPP3, SLCO1B3, MOCOS, ARHGAP26, LGALS7, TRAF4, LGR5, MAT1A, IL7, GPAM, UBE2L6, SIGLEC1, SAMD9, ABTB2, EPHA4, NHS, CCL28, UMOD, TAFA5, ALYREF, GPT2, PLAAT3, A1CF, PNP, IGFBP3, RAB4B, OPN4, MMP9, LDAF1, S100A2, FLRT1, MISP, STRIP2, THBS2, TP53RK, NIBAN1, SYT13, IL4R, ZNF415, SH3GL2, INSM1, MCEMP1, OAS3, AEBP1, GSK3B, SORD, IFI27, CD300LG, AQP10, HK3, GSTA3, HHLA2, PDZK1, ALPI, CEP89, MOGAT1, EFNA4, CLIC6, C9orf152, DDC, DEDD, SERTM1, N4BP1, SERPINI2, SPAG5, DNAJB1, SDE2, NEB, HSPB6, PLIN1, NQO1, CCKBR, F8, GPD2, ALAS1, AKAP7, ETV1, C7, CHGA, IFI35, CAPN1, PIPOX, OLFML2B, BIRC3, SLC43A1, NEURL3, SLC5A2, DPYSL3, CLGN, KCNE3, LIFR, PHGDH, KDM8, RNF183, TNFSF11, BMP4, CD58, PTTG1, MINAR1, ALDH1L2, RAB25, ATL3, ARL4C, SDC4, PRKG2, CCN4, CRYBG2, DUSP5, PLAT, TPX2, LMO4, DPT, CYP4F3, SLFN13, SHCBP1, FXYD1, PAEP, ACTG2, SERTAD4, FGFR1, TENT5C, SLC2A3, TMEM54, CT83, MSMO1, FUT3, KLK6, PXDN, TMEM52, NAPG, LOXL2, CBLN4, ERO1A, ZNF827, MN1, MRAP, CD55, CEACAM7, SPRY4, VNN1, SRGAP2C, FCGR3A, ESPL1, KLF7, NOX1, SDC1, PRRG1, RARB, DCLK1, PRR15, FLNB, MYO1E, CTTNBP2, TNFRSF21, ACOX2, SLC13A2, RNF24, PMAIP1, SQLE, CBFA2T3, SYNC, IL1R2, ERP27, BAMBI, CXCR4, P2RY2, KIAA1217, SLC6A20, SST, TFF3, IL2RG, NUCB2, LPAR3, KLF4, PARP3, PEG10, CLDN2, ALPK2, TRIM50, TRIM73, NR0B2, TNNC1, MCUB, PWWP3B, HPN, LGALS4, BCL9L, CELA2B, MYOC, MMP11, TNFRSF10B, REG3G, MTMR11, OPN3, PCED1B, ABCG5, B3GALT5, DMD, SLC11A1, HMGCS1, TRIM15, ACP5, E2F8, MIA, VIP, OSBPL3, CYP46A1, COL8A2, CASK, LONRF2, RNF19B, CSDC2, TOX3, TMTC4, ASPH, ASPHD1, RAB34, PTPRZ1, OSMR, EPM2A, P2RX1, ABCC3, LAMB3, KIRREL2, RPS4Y1, ADAM12, PTHLH, LRRC2, PKHD1L1, CCDC157, GPM6A, ADAP1, CIART, RRM2, SEBOX, FBN1, SAMD15, SDK1, ARL14, UBE2C, CDKN2A, LPAR5, MTFR2, HOXB2, IFI44, OAS2, MUC5B, CELA3A, VLDLR, LETM2, ASF1B, UBE2S, SACK1H, ZPLD1, SLC45A3, ALDOB, RHBDL2, CHAC1, EPPK1, LYVE1, DNAH7, HOGA1, USP9Y, SMC4, PDK4, STS, TRIM31, PTX3, CD209, C1QTNF6, TK1, RYR2, TMEM158, CDKN3, ODAM, LIPH, SGPP2, DDX60, MET, TJP3, SIRAL2, PNLIP, S100A14, PYGM, CEP55, CRH, IFNE, NPY1R, ISLR, PLAUR, ARFIP1, ABL2, TTLL12, ZG16B, SLC4A11, CLIC3, SLC35G1, CERS4, ART3, CD1A, CENPM, RDH12, SLC3A1, PKP3, ACADSB, NUP62, XKR4, C1orf226, CD300A, ABCG8, HOXA13, TMEM97, NPC1L1, FUT2, NMU, ASAP2, TIMP4, PHACTR3, SFRP5, IRF6, PLCXD3, SIGLEC11, ADCY1, FGFBP1, RGS16, AHNAK2, HS3ST3A1, MS4A8, ZNF532, AGR2, P4HA1, EGLN3, APOC1, GCHFR, PANK3, OR2K2, KIF13B, PROM1, SLC8A1, SERPINB4, KRT23, SLC13A3, PDPN, HTRA3, ATP2C2, BHLHE40, RALYL, PPARG, PCNX2, CKS2, UHRF1, CCL13, CXCL8, LBH, MSLN, GSTA1, ADORA1, S100P, BAIAP2L1, ADORA2B, OCIAD2, NRG4, HSPA6, NPTX2, SLC44A2, SUGCT, SOX11, MEP1A, GPHA2, SALL4, PRIMA1, CLK4, LYRM9, RUNDC3B, GPR62, PTPN14, SCN7A, PDLIM4, ESRRG, MMP12, DPP10, CDCA8, POU2F3, SPAG1, ONECUT1, SLC9B2, BEAN1, SPRR1B, LIPG, GCAT, CYP2S1, EPB41L4B, ZNF267, HENMT1, NUDT11, C6orf132, INHA, TAF1A, CENPW, TREM2, MMP1, GNMT, CSN1S1, EPHX1, GGT6, LRP8, CORO2A, CPA2, ADAM9, CLEC5A, CXCL3, CCDC141, SKIL, MROH6, CSTF2, TM4SF1, PPP4R3B, BORA, ANO1, CYP2E1, G6PD, ESM1, FABP3, TCN1, IDH2, NCAPD2, TMEM200A, SACK1A, PCDH7, MTUS2, POMC, AFG2A, AMIGO1, MAD2L1, CCDC69, RALA, ZMAT1, TRIM14, MXRA5, PMP2, ILDR2, AMPD3, TMCC1, CYP39A1, CTH, CBS, ANXA3, LMNB1, VASP, RUMY1, UGT1A1, REG1A, HELLS, CREB3L4, CLIP2, STEAP1, BARD1, GRP, ADARB2, TGM2, SH3BGR, FAM3D, BUB1, HILPDA, SCGB2B2, RAB39B, MYRIP, FOXF2, PDLIM3, SRD5A3, PCDHB4, CDH2, ZNF185, BTNL8, CLEC3B, RADIL, GALE, SLC30A8, CDCA7, LRRN1, FHDC1, SMG9, SLC6A14, DSG3, NRCAM, XDH, CTSG, SBNO2, SLC16A11, LY6D, CCDC110, KLK4, JUP, OXTR, FHL5, BST1, CDK1, SPSB4, ERI1, ENTREP2, PLPP2, ASPA, VSIG2, KRT6A, TTK, ITIH3, MBOAT1, TAP1, MT1G, PLP1, WNT5A, GFI1, PM20D1, CRYM, CDO1, BCL2L15, RIT1, EIF1AY, MYZAP, FGF10, LAMA4, EDIL3, MRE11, LSR, NR1D1, POLR1E, KCNJ16, BICD1, LRFN4, OAS1, CCL18, ANP32E, NCEH1, KCNK3, NAP1L2, DACT1, PSMB8, KRT80, ETHE1, COL5A1, SPAG4, AURKA, DENND3, KCNJ13, CACNA1I, MORN5, FBXL16, NDC80, ADH1B, LAMC2, GPR35, ZGPAT, CEACAM1, CLTB, EPHA2, ANGPTL1, WDR72, LAD1, PTK6, AP1M2, RNF182, PYCR3, KRT16, HHIP, HPSE, PTGER4, TUFT1, H2AC18, KIF18A, SOSTDC1, CORO1C, S100A4, THEMIS2, GPSM2, ZAR1, SLC16A6, CP, CFAP300, LAMP5, CTRC, LYZ, ALDH3A1, PON3, HLF, SLC39A4, H2BC5, GRB14, RASA2, TMEM132A, NPR3, NUP98, ELAPOR1, POGLUT2, NPHS1, TOP2A, BST2, TMEM121B, CDK7, MRPL4, HJURP, LOXL1, CYB5R2, DKK3, HMGCLL1, CUZD1, CHGB, RPGRIP1L, CKAP2L, MSMB, MPZL2, TMC5, TRIM16, ADIPOQ, CYP2C18, NUF2, SLC8A2, RPL39L, DSG2, PLAU, ABHD2, HOXB5, PI3, MARCKSL1, AQP12A, KCNJ8, BMP5, CDHR2, VCX2, ASL, TMEM45B, KLF5, SERPINB7, MARCO, DAPL1, TTLL7, GINS1, LEMD1, CCNA2, CDC42, NT5E, BANF2, TMPRSS3, MMRN1, CLPS, COXFA4L3, PLS1, HOXA10, IGFBP1, ANPEP, CCNB1, FIRRM, PITX1, PPDPF, BCO1, CFTR, COMP, PPP1R14C, RIGI, TNFSF9, S100A3, SH2D3A, PCDH1, LRP5, ITGAM, AMIGO2, SERPINI1, SACK1D, HMGA1, NANOS1, KRT6B, TMEM139, SLC6A8, TTC9, TRPM4, MEAK7, SPIN4, NCF2, PTPRR, FOSB, HRH1, PELI2, CAPN12, APOBEC2, PLEKHG1, MPP7, DHRS9, EVPL, ANKRD22, OCLN, CPEB3, GALNT10, ERO1B, SLPI, TGFB1I1, DUOXA1, HCN1, ANKRD36C, PKNOX2, POLE2, FAM20A, GLI2, LIF, F5, SLC67A1, COLGALT1, NXF3, TNFRSF17, MCM4, KNSTRN, NEK2, SYCN, IRF7, PLEC, PAGR1, CKS1B, PTPRN, FXYD5, MUC4, GPR137B, FUT1, ZHX1-C8orf76, MICOS10-NBL1, POLM, CTHRC1, DCDC2, TFDP1, COL5A2, IRX5, MYBPC3, SPINK5, HUNK, C6orf15, H2AC7, SGO2, SLC35F2, PTPRH, LACTB, EPSTI1, DGKH, PDLIM7, HOMER2, ADAM8, TRNP1, SLC44A4, PGC, SERPINH1, ID1, ECRG4, DMBT1, STK26, ABLIM3, KITLG, AK4, CST1, DMRTC1, CCL15, HOXC9, GALNT4, MUC16, PFDN2, IFI44L, ITGB6, CLDN18, DIRAS3, IL20RB, POLR3B, FKBP11, CD9, RNASEH2A, LYPD3, CHST9, CYP2J2, AMPD1, PANX1, RAB3B, TLCD4, PPP1R18, MUC15, C4BPB, CLTRN, QTGAL, MRLN, NRIP3, FXYD3, C5orf46, ANXA13, UNC80, ISG20, GJB5, KRT19, FNDC1, SKAP2, CENPU, TMEM44, INS, CDH11, TPST2, RHPN2, CYP2B6, ST6GALNAC1, COL21A1, HOXA1, STC2, NAPRT, SMAGP, TNIK, SPX, SMLR1, TSPO, FGF1, ARHGEF9, KIF11, MEGF6, TFPT, MPV17L, TIGD1, FOXQ1, C20orf141, SNAP91, SPRR3, NEUROD1, MFAP2, TSPAN15, ITGB4, C4BPA, LDB3, CD36, TCEAL2, ABAT, PEBP4, SLC25A34, CMPK2, RTP3, PRXL2B, RAB38, SFTA2, PRPH2, TMPRSS11D, AZGP1, E2F7, KRT15, IL1RAP, ARPC1B, ACP6, RFLNA, BATF2, GALNT16, KDM5D, MUCL3, TPRG1, NFE2L3, IL1RN, ORM1, MMP28, NAV2, COL9A2, DERL3, CXCL10, PNPLA7, KMO, MAGOHB, STAC, IGF2BP2, LGALS3, SCIN, MVP, CADPS, LYNX1, MYCL, CAPN9, NINJ2, TRIP10, LST1, PAK3, RTP4, TNNT1, SLC35A2, GDPD3, TRIM29, SMYD1, LAMC3, IAPP, KLHL13, TANC2, FCGR3B, SFTPD, CYP3A5, GMNN, CCN6, FAM171A2, CD80, SULT1C2, CXCL12, SLC28A1, CNNM4, BMAL2, TTYH3, BEX2, IGFBP2, B3GALNT2, ENTPD1, COL7A1, BPNT1, RND1, LDLR, RSAD2, C2CD4B, TBC1D30, ARHGDIG, H4C8, ITGB5, GALNT3, MATN3, CHAD, BLM, HELZ2, RRAS, H2BC9, UROS, C6, OR1J2, DHCR7, H3C1, GHRL, BCAS1, COL10A1, SLC25A15, RRP7A, SLC52A3, SVEP1, SCGN, KRT14, ELOVL2, CGN, KCTD5, ETV6, TSPAN5, CREB3L3, SKAP1, BPGM, BCR, CLRN3, RBPJL, PRSS3, CTSV, STAMBPL1, EPHX4, KIF2C, TPM2, HOXB7, NRG2, MAD1L1, MALL, GPR155, RAB31, SLC22A3, FFAR1, PRKAR2B, ECM1, ENO2, BRSK2, SCN3A, UGT8, ANXA10, INAVA, ANGPT2, CBX4, EDNRA, GRPR, PCLAF, DLK1, SLC7A7, PRSS1, CDS1, ZDHHC3, SCAMP5, ST6GALNAC4, BAIAP2, MAPK8IP1, SAMD9L, PCP4, FRK, PLEK2, PLA2G7, TNFSF4, DKK1, SLC5A1, TMEM63C, ARHGAP27, ZNF703, EPHX2, CCRL2, CCDC74A, CXCL5, NPAS3, SH3RF2, HS6ST2, CDNF, ATP1A2, TMED6, LY75, RBMS2, SLC39A10, TCAIM, HHLA1, FOSL1, TRIB2, ERBB2, LGALS3BP, MDK, SV2B, XRN1, PAIP2B, TOM1, MAMDC2, FOXC1, TM4SF20, CNTD1, STOX2, STX1B, PSMB9

Column: 41419_2020_2617_MOESM5_ESM.xlsx-Sheet3-Unnamed_2
Caption: centers were analyzed (GSE16515 and GSE15471, Fig. 1a and Additional file 4: Supplementary Table **S3**)  Additional file 4. Table S3
Genes (1742): MS4A4A, ZNF785, COL6A3, NQO1, TUBA4A, BCL2A1, ALPI, BPIFB2, POSTN, RNF217, ALPK2, MIS18BP1, ZYX, LAMB3, PEA15, BCAT1, LIMS1, TCEAL7, NBL1, COL16A1, ADH6, FCGR2B, UGT2B17, CENPK, SPRY4, UNC5D, ID1, EMP3, CA13, TTK, ZSCAN10, NDC80, SERPINA1, EGR2, ZNF738, PBLD, CYBB, EPYC, TAP1, RABL2A, PLXDC2, LRP8, AOX1, IQCF6, ABLIM3, MSH5, GPR65, FCGR3A, IGFBP3, PROM1, PDPN, CXCL16, COL8A2, ACVR1, MYH6, NTSR2, ANP32E, BST2, OLFML3, SLC28A1, JAM3, CPPED1, UBE2E2, FOXC1, TPX2, KCNQ4, APELA, HPGDS, LBH, IGK, ARHGAP31, ZMYM5, PGPEP1, BCLAF3, PCDHB10, GSG1, IFI16, DNM1, NRIP3, CIB4, CAMK2N2, GIP, IFI6, RSKR, ARPC1B, EBF1, POFUT4, TDO2, ARL11, LGALS1, ATP2B3, NEURL1B, ODF1, PACSIN1, TMEM200C, DUSP7, DNMT1, DONSON, SELL, PKIA, LCT, TMEM204, B3GALT1, CXCL13, GAS7, PKDCC, EXPH5, SULT1C2, ZCCHC24, BRPF3, MFAP2, HGF, ECT2, EGR3, ANPEP, ZNF567, BSPRY, GHRH, SLC9A3, CD53, GNB4, TRPM5, APOD, PSAT1, ITK, GABRP, MAP3K15, RNF145, C4BPA, PRDM12, HOXA5, WDR47, PLEKHG1, TAGLN, STEAP1, S100A14, ZNF217, PLEKHH2, ESRRG, FJX1, PDZD2, IL12RB2, IL18, CLDN1, S100A5, COL14A1, RCN1, LCN2, CD58, BLACAT1, PGK1, IGF2BP2, TMEM200B, ACTN1, THSD7A, PDZK1, OSBPL3, TMC5, TEX13A, IFITM2, WT1, DDR2, OLFML1, PCDH18, NOD2, FIRRM, MPIG6B, TANC2, MSANTD3-TMEFF1, FCER1G, CFAP276, L3MBTL3, TMEM52, SCT, GPRC5A, LOX, SLC41A1, CBARP, HAPLN4, DRAM1, RALA, CEACAM7, CPA5, IGFBP1, FEZ1, SRPX2, RGN, EVA1C, SLC25A34, C1R, HTR3C, CCDC80, C1QA, MEP1B, MICB, FZD1, GLI2, DKK2, COL1A1, ITGBL1, FBXL7, TIGAR, DHDH, MLN, C8G, REG4, RPGRIP1L, DCBLD1, SLC6A14, PDLIM3, GNAI1, C22orf31, SLC51B, MAP9, NGB, LAMA4, FSD2, SMYD1, KIAA1755, CST1, PTTG1, HELLS, MFGE8, GATA3, SHOX, EPSTI1, VWA5B2, LNPK, GSC2, GREM1, YAP1, NBPF20, ANXA1, C17orf78, PTPN5, PLA2G7, VEPH1, ACSM2A, SPRED1, HLA-DQA1, SLC25A45, SLC6A19, GHSR, SCRG1, MRC1, SPAG4, GJB3, CYP3A5, IL1RN, MPV17L, SGPP2, TTC9, GPC6, BEGAIN, SYNDIG1, TPSB2, SMS, BHLHE40, FKBP14, LOXL1, ARL4C, SLC26A3, SMOC2, SLC16A10, HLA-DMB, C5AR1, CSNK1A1, S100A4, FAM20A, AQP12A, RASA2, GLTPD2, PRRX1, EMX1, TCF4, CADM4, NCF2, SERPINB3, TMPRSS2, F2, FSHR, PRICKLE1, MCOLN3, AQP11, SGO2, PCDHB7, PANX1, THBS4, TPBG, SLC4A4, TMEM43, CAPG, EPHA3, MAD1L1, MYO1E, TRIM59, CAVIN1, SMYD3, EHD3, SLIT1, VCAN, UACA, SLC4A11, CDKN2A, QPRT, ADAMTS2, CCDC85B, TRIB2, HDIP1, WIPF1, RBMS1, PLAT, CDH3, ROR2, SNX21, THBS2, SERPINI1, LPCAT2, CUZD1, FLRT3, IL17RD, RUNX1, LEMD1, SPIN4, RAPH1, LGALS3BP, MS4A7, BMAL2, SPX, TPH1, FXYD5, ADAM9, RBM20, RASSF2, GSDME, CHSY3, SLC12A8, CCR2, MIA, SPATA25, CD14, BEAN1, NNMT, EPHX2, DMD, IL1A, CDKL5, C19orf73, CDCA7, COL10A1, ADH7, C1S, PIR, CAPN8, MYL9, LDLRAD4, SMURF1, MMP1, CKS2, EEIG2, USP18, JPT1, FHAD1, UNC79, SPP1, FAM171A2, MMP11, C16orf54, AGR2, SLC39A10, CCDC74A, MMP7, GASK1A, NEB, GGT5, PCOLCE, GATA4, TPSAB1, AMIGO2, LTBP3, FAM3B, S100A10, SLC39A5, SNAI2, SPATS2L, ITGAM, CXCL14, TMEM255A, MYOF, CERS4, COL5A2, PM20D1, BBS7, SRGAP2B, ASPM, ANKRD22, MSRB2, MTUS2, FAT2, CSGALNACT1, GALNT10, ZNF404, SKAP2, HOXC6, PKM, ZWILCH, LRP4, CORO1A, CD69, PLOD2, LTBP2, HLA-DRA, MEOX2, CPA2, CRYBA4, IFI44L, LYZ, C1orf116, S100G, C11orf21, TNFRSF11B, KIF1A, CHIC2, FMO3, PRRG1, FZD7, FAM171B, GLCE, SERPINB4, ZNF304, TUBB6, PRTN3, DNM3, LCP2, VWDE, ETV1, SPACA3, ZBTB1, SYT9, PNLIPRP1, RNASE2, RHBDL2, EFNB2, IFITM1, CLDN2, RHCE, GNL2, FHIP1A, EPB41L2, SAMD9, SACK1D, UGT2B28, IL10RA, CLEC4A, COPS8, TMEM200A, APOE, IFI27, BHLHE41, ANKRD53, SULT2A1, PLAAT4, CHL1, NOG, SAMD15, F8, COL4A2, EGF, GIPC2, TACR3, MST1R, CHSY1, SCG2, CLDN18, SNAPC1, ALB, FN1, SLC39A8, L3HYPDH, BTN3A3, G6PC1, GXYLT2, DIPK2A, CD200, RHPN2, TRHDE, CDC20, RAD51AP1, OR52D1, STEAP2, ATP4A, SLC2A2, HS3ST3A1, ESM1, PYCARD, GEMIN2, PLD5, IQCJ-SCHIP1, ANXA3, BACE1, TMEM119, GPX2, WNT9A, KLF5, PIAS3, CCL25, PTK2, HOXB2, HHLA1, PLCB4, PEX7, FSTL1, SGMS2, E2F8, CLPS, LAMP5, AGT, MUC5B, SLC17A4, CHRND, KIF3A, MASTL, IL1R2, LRCH2, STK38, SYT6, EMB, SMC4, TNC, TRIM29, TCEA3, SERPINE1, SH3RF3, ZBED8, RNASE6, OMP, PCDHB2, ELOVL6, PPP1R12A, ADIPOQ, S100A2, NPL, SRGAP1, SUGCT, TRPS1, EFS, FCGR1A, LRP12, ITGB1, C1orf216, ID3, FAM181B, AEBP1, MDK, MND1, ECM1, ARL14, RBPJL, CIDEA, PDGFC, ACTL6B, GPR137B, ADAM28, RLIM, MAN1A2, HTR1D, FITM1, B3GNT6, RRAS, MMP10, CLIC3, TFF1, NID2, ANO1, ISLR, E2F7, GABRA3, CNRIP1, LUM, COL12A1, TPST2, CFB, PRICKLE2, SPATA31F3, UGT2A3, DNAH10, ABCC2, KLK1, PDP1, CDH6, PKHD1L1, MMP9, RCSD1, LAMC2, LACTB, TAF1A, FHL2, PTPRA, CREB3L3, CHAC1, CCDC18, SLCO4A1, KCNJ13, TACR2, CD163, SLC38A6, IRF6, C2CD4B, PTGIS, ITGA4, F3, GPR62, CDH13, FMNL2, PLAU, COL22A1, MFAP5, A1CF, CCNA2, HMMR, GAS2, SESTD1, PLEK2, TLR4, SLITRK6, MITD1, SIGLEC11, HRH1, MOXD1, PKD2, OLFML2B, HPSE2, BMP3, HAS2, SLC38A5, TMEM47, PCDHGC5, ROBO1, TMPRSS3, IGFBP2, MAP4K4, EPB41L4B, TULP1, PDE6G, MGP, BTNL3, RAP2B, CALCRL, PRKX, FCGR3B, CHRNB3, CALU, HCLS1, TMEM266, UPP1, CC2D1A, CH25H, MSRB1, GLMP, IMPG1, HPN, OMD, ZEB2, GPX7, PMAIP1, SCNN1A, SPINK2, RRM2, C1orf54, GNPTAB, CFI, LIPH, FEZ2, DNASE1L3, KIF11, INPP5J, XK, FMNL3, F11, TNFAIP3, CYB5R4, FGL1, MREG, RASAL2, CD160, HPSE, IFNB1, CA4, GNMT, SLC10A2, LXN, SFTPD, TNRC18, ANTXR1, KLF9, SLC16A14, MUC6, KIF18A, DIP2B, SRGAP2, FGG, MNDA, CDC6, CASP1, NPC1, KDSR, ANKRD6, PAPLN, EMILIN1, LPCAT1, SGTB, GRIN1, TIGD1, ZNF177, RGS1, TPD52L3, RAB31, WASF1, DHRS12, CST6, MRO, SAMSN1, LIFR, NOX4, TAS1R2, ATOH1, ZNF267, SLC51A, NR0B2, DPYSL2, TPST1, KCNE1, APOB, WNT2, MAG, RTP4, STING1, MMD, ERP27, FKBP7, TFAP2A, SLC22A8, ECE2, AGR3, GPR183, LGALS2, PSMB8, IGFBP5, CENPU, PLA2G12B, NRTN, ITGA2, ANGPTL2, MAP1B, CDH11, SERPINE2, CCDC102B, FOXQ1, GJB2, POGLUT2, FERMT1, HTRA4, RARRES1, SLC47A1, COX6A2, NCK1, NPR3, C1QB, C9orf152, SSTR4, SFRP2, PRSS3, SLC43A1, SELPLG, XYLT1, CCR5, ESR1, CARD16, MAP6D1, PRC1, COXFA4L3, ZG16B, TREM2, CEACAM5, KCNIP2, CXorf38, CTHRC1, COL1A2, SLC5A11, MLLT11, FANCI, TRIM6, CXCL11, DRD5, ODF2L, SLC30A10, MGAM, APOA1, MMP12, FAP, PNLIPRP2, EHF, RDH12, PHLDA1, RHEX, TPO, UBE2T, TGFBI, MYOC, KCNG2, OAS3, IGSF6, DKK1, CDC7, AMHR2, TREM1, ABCC8, SMC2, HINT1, PDGFRB, ASAP2, CRISP3, LMCD1, XPNPEP2, LTBP1, ARSL, SPAG1, SERPING1, COL6A2, ABR, BRSK2, AOC1, CLRN3, MYBPH, THEMIS2, TP53RK, C1QTNF5, EPB41L1, CLDND2, NPHS1, RAB23, P2RX1, SOX9, ALKAL2, C6orf58, TLR7, CSMD3, GPR34, MFHAS1, PSMB9, MLLT3, EPO, DHRS11, PPM1L, COL3A1, SDR16C5, FOXF2, TMED6, ISX, ONECUT1, APCDD1, MPEG1, SLFN5, SPOCK1, LGALS4, CD9, FMO1, LMO3, CILP, EFEMP1, IL22RA1, MOGAT2, ANLN, MS4A6A, CELA2B, EVI2B, IGDCC4, YWHAH, SI, VASH1, VIM, GDF10, CLEC11A, KIF14, PHACTR3, PCDHB16, MELK, AKR1B10, MARCKSL1, RHOBTB1, ISG20, SULF2, NREP, SLC12A2, CLCA1, DCP2, MLC1, CEP55, INAVA, PROS1, CP, METTL8, UBE2S, PTGFRN, ST3GAL6, PRDM16, CTSB, TEX11, CORIN, ANXA10, TWSG1, EPHX4, STXBP6, RNF213, MGLL, GGT6, TFPI, GLT8D2, MYBPC2, CTH, SLC25A15, AQP8, SNCA, CIMAP1A, ANKRD60, WNT5A, CEACAM6, SPSB4, RACGAP1, COMP, HOXA13, MYBL1, SFRP4, FAM221B, SHISA2, KCND2, OASL, NUSAP1, CXCL8, HOGA1, FBXO22, SHROOM3, LPAR5, ASPHD2, ABCB1, IL7, NHLH2, GALNS, MYBPC1, HTRA1, DIO2, HK2, TGFB1I1, CETP, CNTD1, MX2, MR1, KRT19, CSAG2, SFN, NRG3, MSN, TGM2, ADAMTSL5, SKIL, INSIG1, CCN2, ZNF532, CXCL3, SLIT2, AZGP1, ITGB2, STON1, CD55, DPP10, MATN3, RPL3L, GNA15, SAP30, GOLT1A, NPY1R, CLEC2D, RELL1, LIPF, ABCC10, TAFA5, CHP2, APOL1, MSMO1, KCNK3, CSF1R, DYRK2, ANKRD50, EVI2A, ZIC2, SLC24A3, TPRG1, ETS2, CBS, MNS1, C3, LRRC49, ERICH4, OLR1, APOBEC3G, KLHL31, APOC1, GEM, GP2, THSD7B, CHAT, MAL2, STIL, PDLIM4, IGF1, TENT5C, TRNP1, RBP2, APOA4, CXCR4, SLC6A20, APOC3, SOD2, MORN5, COL6A1, KLHL2, CD47, KCNN2, NUCB2, NHERF4, CDH2, CCL19, HECW2, CHI3L1, CLEC5A, PLA2G1B, KIF20A, QPCT, TNFSF11, PLXDC1, ERI1, CCN6, DEFA5, RASGRP1, FAT1, ZNF462, C4BPB, KRT6A, PRKD1, KCNN4, MET, CCDC71L, CCL18, SCGB1D2, NT5E, SLC22A6, ADTRP, IL1RAP, PLAAT5, NAV3, RASL10B, RAC2, CAMK2N1, SEMA6D, EGLN3, STMN2, IRF7, CELA2A, TMEM154, MEOX1, MEP1A, NUAK1, TNFSF4, EFNA2, NMU, ELAPOR1, NAP1L3, TRIM31, MACF1, ECHDC3, CFAP300, TMEM100, ANO5, SFMBT2, TMEM158, MRGPRF, IRAG1, SPRR1B, SNTB2, DMBT1, CENPW, PDE1A, KMO, MPZL2, AREG, ENTPD1, STK38L, S100P, WDR62, GLDN, PKD1L2, BGN, BNC2, CRP, COL8A1, RGS16, CD37, FBXW12, HSD11B1, RGS4, PXDN, GUCY2C, BIK, ISL1, SERPINI2, IL20RB, LAMA2, ASIP, ABHD16B, RNF186, TREH, GCAT, ARL13B, MMP28, PLPPR4, NCEH1, DLGAP5, AMPD3, UMOD, DHRS9, SVBP, GPT2, HOMER1, SGIP1, SLC23A1, SERPINB7, APCS, BAZ1A, LAMB1, ATXN3, CDKN3, SLC13A3, C19orf33, DUSP5, KRT23, GKN1, FAM90A1, FGF1, SULF1, CDC42BPG, F13A1, PKLR, PRELP, OTC, H2BC5, PARP9, LRRC3, SIRAL1, PLXNC1, IFI35, REEP1, ARHGAP26, PALM2AKAP2, TBX3, ABCG5, SCN10A, NDNF, PSMD6, BUB1B, IGFBP7, PLK2, XAF1, CABP4, TNIK, SPARC, GABRA1, CSTA, CLIC6, CEMIP2, ITGB6, P3H1, FZD2, ENPP2, PDLIM7, EPS8, TSPAN1, HMCN1, LRTM2, CYB5R2, TF, STYK1, GPHA2, SNCG, RGS17, ACSM3, CPNE2, SLC16A4, PRTFDC1, TMPRSS15, CARD6, ANKRD2, IRF9, SLC8A2, PAIP2B, MSLN, OSR2, GGACT, FUT1, ODAM, AKAP3, BMP15, HGFAC, GUCA2B, TMA16, BICC1, PRAG1, C1RL, ENTREP2, SCIN, MICOS10-NBL1, PDIA2, CRIP1, ZFP1, PMEPA1, BCL11B, MOGAT3, LHFPL6, CALML5, CTSK, GCNT3, NRG4, TRIM22, CST4, DPYSL3, SHISA6, F5, GSPT2, SLC20A1, COPS9, LY96, LIPG, PSCA, SUSD2, ACSL4, CACNA1F, FBP2, SLC28A2, TLR1, MYADM, HLA-DQB1, MYCL, ACADSB, BUB1, MYO5A, GJA1, G6PD, BBX, HILPDA, CORO2A, RAB34, MAFB, VSX1, THY1, MTTP, GJD4, TRPC1, CDK1, ATP8B4, IGFBP4, CPM, IDS, GSTA3, CHAD, SLFN11, FLI1, ZNF521, SERPINH1, ITGB5, PIP4P2, DOK6, CARNS1, FBLN2, IL17F, FOXF1, SYT11, CCDC110, CRTAP, SLC22A24, NINJ2, FNDC1, FDCSP, ACER3, FGF7, RIT1, SERTAD3, DBN1, KCNJ16, DOCK8, CHRM3, HOOK1, DDX60, PLPP4, TCN1, ARHGDIG, VSIG1, SAMD9L, ARHGAP42, NAB1, GIMAP2, BTBD19, B3GALNT1, POU2F3, PDE10A, PTGS2, TNFAIP6, SMAD7, HLA-DMA, MXRA5, TSSK2, PLEKHA7, MUCL3, SLC13A2, GKN2, CYP4F3, GBP1, MN1, NRG2, LIF, PDZK1IP1, CRISPLD1, OXTR, NEK2, PCED1B, PRM2, SYT3, CSGALNACT2, SUSD5, SACK1H, TMEM52B, CCNB1, CTSS, SGCB, FBN1, KRTAP9-4, PDK4, CORO1C, ADORA3, ITGA1, MALRD1, ABCG1, BOC, OAS1, PTPRR, SNAP25, CCDC69, ENTPD3, ANOS1, FBXO32, POC1B, MBOAT1, GBP2, DDC, SRGAP2C, SLC44A4, PTPN13, GAP43, GPNMB, CPNE6, SCGB2A1, DNAJB8, ENO2, SH3KBP1, IKBIP, BAG2, IGF2, TOX3, FHOD3, DTL, HMGCS2, PARP14, PNMA1, MX1, TM4SF1, PBK, MCEMP1, SOWAHA, MXRA8, SFTA2, MCUB, CENPE, AUTS2, CKLF, AHR, ERICH6, PTGER4, MBOAT2, COL5A1, PLAUR, TPM2, FLNA, NHS, TGIF1, LRRC32, SLPI, HBEGF, FERMT2, LPAR3, NFE2L3, RAB26, PLAC8, CTTN, BIRC3, PFKFB3, TIMP1, ASPN, RAB39B, CDH5, ALDH1L2, GFPT2, IFI44, APLP1, SMLR1, ABAT, SLC26A9, GORAB, HLA-DRB1, MT1M, GRPR, PSPC1, ZG16, MACC1, GLIS2, CBFB, RNF19B, DPEP1, JAK2, DACT1, NR5A2, KPNA2, RNFT2, HPCAL4, GPR87, TRIM50, DEFA6, CD300A, IMPA2, SLCO1B3, SLC27A2, ADGRL4, TEF, TYROBP, OLFM4, CCN4, NAP1L5, PPP1R18, DCLK1, DIRAS3, ADGRA2, CLMP, SPATA31H1, ERO1B, SPDL1, ACTA2, CIMAP3, C1GALT1, DOCK11, CRIP2, IL7R, TMBIM4, ART3, EGFL6, CDH23, INPP5F, GABRE, PYGL, ST6GALNAC1, GDA, NRK, GZMA, ARHGAP6, PCDH7, TWIST1, C5orf46, S100A6, FGF19, GLIPR1, HSD17B6, C1orf162, GBP3, TRIM16, FRZB, RTN1, MUC15, ADCY1, DEPDC1B, ZFPM2, OPN3, MYRIP, TOP2A, CTSE, FAS, GPX8, SPON1, VEGFC, UBE2D1, GBA3, EHBP1, TSHZ3, COLEC12, UBE2QL1, HPDL, COL4A5, IER5L, SLFN13, OAS2, OR2J3, SOX11, MEF2A, ATR, KLF12, H2BC21, SLC2A14, ABHD17C, ACY3, CFAP91, CCKBR, PCDHB14, FIBIN, CFH, VSIG4, GINS1, PIP5K1B, CPA1, TIMP3, KLF7, CCDC141, NAIP, SKI, ANKRD36C, NAT2, C2CD4A, IFIT3, CTTNBP2NL, LRRN1, ALDOB, RSAD2, RUMY1, OR1D5, ANKRD44, MAD2L1, AQP10, GUCA1C, PXMP2, PCSK5, IAPP, KERA, IFI30, ASAP1, ZNF281, CXCL9, CIMIP1, NR2F1, COL11A1, FOXR1, AFAP1, ANKEF1, LAPTM5, SERPINB2, STC2, FA2H, MALL, STS, ITGA3, CDC42EP5, PIWIL2, UNC93A, HBQ1, TMEM185B, MMP3, CTRL, TLR2, DSEL, CD109, TBC1D30, C5, HOMER2, ADGRA1, WDR93, ITGB1BP1, PPL, CST2, TRIM73, C1QC, ENPP3, SHCBP1, EOGT, PRAP1, CCR1, CD300LF, SCGB3A2, SUCNR1, BPGM, ALOX5AP, RBFOX3, RUFY3, PFKP, DUOX2, LGMN, LY6E, SNX10, CCL20, NUF2, TNFRSF21, ADAM12, FRMD6, ATP1A3, SLC6A6, SYNC, HTR2B, TACC2, PEBP4, GSTA1, GLYR1, DKK3, KLB, ZKSCAN5, BICD1, PTPN12, TEKTL1, SPATA18, TMEM97, C3orf80, MS4A14, KCNT2, ADAMTS3, HBG1, SEMA3C, HK1, FCGR2C, TBXAS1, TRIM51, TM6SF1, PPP2R5A, FGL2, CBFA2T3, EPHX1, A2M, MUC20, RETNLB, BNIP3, MLPH, NMI, PPY, S1PR5, TNNC1, EDNRA, NDP, BASP1, REEP6, CSF2RB, BANF2, ABRACL, DEFB121, CPNE8, TSPO2, IFIT1, GAPT, IGFL2, ITGA5, CNIH4, MAP3K8, MAT1A, LY75, CTRC, COL4A1, COL15A1, CYBRD1, NANOS2, ATP10D, CLEC4M, PDGFRL, HLX, GASK1B, KLK10, CELF4, LRRC4B, MARVELD1, INTU, C6orf52, HOXA6, SYBU, ZNF703, GRIN3B, KIRREL2, RND3, SACS, BCL6, ARHGAP30, LRRN4CL, KHK, SEC14L5, ENC1, PGAM2, TBC1D21, KCTD16, TMEM45A, FKBP10, KIF23, IER5, ELANE, HPS3, EPDR1, CXCL10, ZWINT, PLS1, TFEC, FAM20C, NEK6, SLC22A3, FGD6, RAI14, SYCN, CYP46A1, TNFSF13B, OR2S2, SLFN12, ICAM1, S100A11, MINDY2, IRS1, ACADL, TMPRSS4, MUC16, CXCL6, ISG15, PDE4B, PTPRM, HENMT1, PI3, SDC1, GJB6, XRCC4

Column: 41419_2020_2617_MOESM6_ESM.docx-0-40_up-regulated_genes_and_23_down-regulated_genes_in_three_GEO_datasets
Caption: 40 upregulated genes, as the others were encoded proteins (Additional file 5: Supplementary Table **S4**)  Additional file 5. Table S4
Genes (39): PKM, MBOAT2, FGD6, ETV1, NOX4, ANO1, TNIK, TOP2A, ADAM9, MX1, GPRC5A, ASPM, APOC1, TNFAIP6, CLIC6, SLCO1B3, HELLS, CKS2, LEMD1, CD58, PMEPA1, C19orf33, CYP3A5, RASA2, EDNRA, MUC5B, IFI27, MYL9, EMB, ICAM1, FXYD5, SKIL, HK2, C1orf116, MMP1, MSLN, EXPH5, BCL2A1, TWIST1

Column: 41419_2020_2617_MOESM6_ESM.docx-0-40_up-regulated_genes_and_23_down-regulated_genes_in_three_GEO_datasets_2
Caption: 40 upregulated genes, as the others were encoded proteins (Additional file 5: Supplementary Table **S4**)  Additional file 5. Table S4
Genes (16): ACSM3, PDE6G, ARHGDIG, NR5A2, ALDH1L2, NUCB2, F11, ELAPOR1, ART3, BACE1, F2, A1CF, ESRRG, CLPS, CHRM3, IL22RA1
